Gene lists read by software from the paper's tables and supplementary files (Rummagene). Names were converted to human gene symbols, whatever the organism studied; row order is not kept.

Genes (7): GAPDH GFAP OLIG2 SLC3A2 SMS SOX2 SRM
Column: CAS-116-3079-s001.pdf-3-Protein

Paper: PMC12580865
